Gene lists read by software from the paper's tables and supplementary files (Rummagene). Names were converted to human gene symbols, whatever the organism studied; row order is not kept.

Genes (34): AGTR1, BDKRB2, CACNA1B, CACNA1C, CACNA1S, CACNB1, CACNG1, CAPN3, CAPN9, CCL13, CCL14, CCL15, CCL2, CCL3, CCL5, CCL7, CCR1, CCR5, CXCL12, DSG2, EGF, EPS15, F10, MYL2, NOS2, PLA2G10, PLA2G2A, PLCD1, PLEK, PRKCA, RASGRP3, RYR1, TGM1, VCAN
Column: 6603948a.nxml--Unnamed_1
Caption: the highest score (network 1, score=71) was generated with all focus genes (Figure 1; **Table 2**)  Thirty-five focus genes in network 1DSG2Grp94NOS2APRKCACAPN9CACNA1BPLA2G10EPS15BDKRB2CACNA1CAGTR1CCR1CACNB1CCL13PLEKCCR5CCL7F10PLA2G2ACACNA1SCCL5CCL3CCL15RASGRP3CACNG1CSPG2EGFPLCD1CXCL12CAPN3CCL2CCL14RYR1TGM1MYL2

Paper: PMC2360381
